Paper: PMC12807864
Source: Rummagene, which extracts columns of genes from supplementary tables. Genes are given as human symbols even where the study used another organism, and not in the table's order.

Column: 41588_2025_2397_MOESM3_ESM.pdf-59-Unnamed_2
Genes (24): ACTR2, AFAP1, ARHGAP24, ATP13A2, ATXN1, CDKN1A, DYSF, ERC2, FGGY, GLIS1, HIVEP1, LMO4, LNX1, NPR3, PCSK9, PDGFRA, PHACTR1, PKN2, PLEKHM2, PRDM16, RNF144A, SLMAP, VGLL4, WNT4

Column: 41588_2025_2397_MOESM3_ESM.pdf-60-Peak_velocity
Genes (58): ADCY4, ARHGEF17, ATXN2, BAG3, CACNA1C, CACNB2, CCDC34, CDH11, CDK6, CDK8, CEP83, CHRNB4, CHST3, CRADD, CUBN, ELN, FERD3L, FES, GATA4, GLI3, GPC6, HNF1A, JCAD, KCNRG, LIPC, LPL, MET, MYRF, NSMCE2, OR5D13, PC, PDE3A, PHF2, PIDD1, PINX1, PLAU, PLEKHA1, PODXL, PPP1CC, PPP1R3B, PRKAR1B, PTK2, PTPRR, RASEF, RGS3, SCARB1, SGCG, SIPA1L1, SMAD3, SMAD9, SMC2, SORL1, SOX5, SYT1, TBX20, TRAF1, TUT7, ZFPM2

Column: 41588_2025_2397_MOESM3_ESM.pdf-61-Peak_velocity
Genes (25): ANGPTL4, APOE, BAHCC1, CTAGE1, ERG, HAO1, JAG1, KLF2, LDLR, MAP2K4, MCHR1, MEOX1, MN1, NDP, NOL4L, PGAP3, RAP1GAP2, SAE1, SHKBP1, SMG6, TRIOBP, TSPAN6, UBE2L3, ZBTB46, ZFPM1

Column: 41588_2025_2397_MOESM4_ESM.xlsx-ST_4_-_GWAS_Loci-GeneName
Genes (141): ABCC9, ACTR2, ADAMTS10, ADAMTS3, AFAP1, AKAP13, ALDH1A2, ALPL, ANGPTL4, ANP32E, ARHGEF26, ATP13A2, ATXN2, BAG3, BET1L, C9orf153, CBFA2T2, CCND2, CDK6, CDK8, CEP83, CHRNA1, CHRNB4, CHST3, CHST6, CHSY1, COL8A1, CRADD, CTAGE1, CUBN, DDAH1, DGKB, DSTYK, EDEM3, ELN, ENPP3, FAT4, FBN2, FER, FERD3L, FGF23, FOXL1, FTO, GATA4, GCKR, GLI3, GLIS1, GOSR2, GPC6, HAO1, HEATR1, HMGA1, HMGA2, HORMAD2, IGF1R, IL6, IL6R, IMPG1, JAG1, JCAD, KALRN, KCNRG, KLF2, LCORL, LDLR, LEF1, LMO4, LNX1, LPA, LPL, LRRFIP2, MAD2L1, MECOM, MEOX1, MET, MGRN1, MGST2, MN1, MSRB3, MTMR11, MUC4, MYEOV, MYOCD, MYRF, NAV1, NDP, NKX2-5, NMBR, NOTCH4, NPBWR2, NSMCE2, OR5D13, OTUD7B, PALMD, PAWR, PC, PCSK9, PDE3A, PDE7B, PDGFRA, PGAP3, PINX1, PKN2, PLB1, PODXL, PRKAR1B, PRRX1, PSRC1, PSTPIP1, PTK2, RAP1GAP2, RNF144A, RPS6KA3, SCARB1, SDCCAG8, SHKBP1, SIPA1L1, SLC44A2, SLMAP, SMAD3, SMAD9, SMC2, SNX2, SORL1, STARD9, SUFU, SURF6, TALDO1, TBX20, TBX5, TGFB2, TMEM170A, TMEM44, TRIOBP, TSPAN6, USP3, WNT4, WWTR1, ZEB2, ZFPM1, ZFPM2

Column: 41588_2025_2397_MOESM4_ESM.xlsx-ST_5_-_GWAS_loci_-_sensitivity-GeneName
Genes (73): ABCC9, ACTR2, ADAMTS10, ADAMTS3, AFAP1, AKAP13, ANK2, ANP32E, ATP13A2, ATXN2, BAG3, BRAP, C9orf153, CBFA2T2, CCND2, CDK8, CHRNA1, CHSY1, COL8A1, CRADD, CSH2, CTAGE1, EDEM3, ELN, FER, FERD3L, FOXL1, GATA4, GOSR2, HMGA1, HMGA2, IGF1R, ILF3, IMPG1, KCNRG, KLF2, LCORL, LPA, LRRFIP2, MAD2L1, MN1, MSRB3, MYBPC3, NDP, NPBWR2, NPR3, OR5D13, OTUD7B, PAWR, PC, PDE3A, PGAP3, PIGU, PKN2, PLAU, PLB1, PRLR, PSTPIP1, PXMP4, SLC44A2, SMAD3, SORL1, SURF6, SYT1, TBC1D12, TBX5, TGFB2, TMEM170A, TSPAN6, USP3, WNT4, ZEB2, ZFPM1

Column: 41588_2025_2397_MOESM4_ESM.xlsx-ST_8_-_MTAG-augmented_analysis-Unnamed_3
Genes (142): ACTN2, ACTR2, ADCY4, AFAP1, ANGPTL4, APOE, ARHGAP24, ARHGEF17, ARHGEF26, ATP13A2, ATXN1, ATXN2, BAG3, BAHCC1, CACNA1C, CACNB2, CCDC34, CDH11, CDK6, CDK8, CDKN1A, CEP120, CEP83, CHRNB4, CHST3, COPS8, CRADD, CTAGE1, CUBN, DSTYK, DYSF, EDEM3, ELN, ENPP3, ERC2, ERG, FARP2, FAT4, FER, FERD3L, FES, FGGY, FN1, GATA4, GLI3, GLIS1, GPATCH2, GPC6, HAND2, HAO1, HIVEP1, HNF1A, IL6R, JAG1, JCAD, KALRN, KCNRG, KLF2, LDLR, LEF1, LIPC, LMO4, LNX1, LPL, MAD2L1, MAP2K4, MCHR1, MECOM, MEOX1, MET, MGST2, MN1, MTMR11, MUC4, MYRF, NAV1, NDP, NMBR, NOL4L, NPR3, NSMCE2, OR5D13, PALMD, PC, PCSK9, PDE3A, PDGFRA, PGAP3, PHACTR1, PHF2, PIDD1, PINX1, PKN2, PLAU, PLEKHA1, PLEKHM2, PODXL, PPP1CC, PPP1R3B, PRDM16, PRKAR1B, PRMT6, PRRX1, PTK2, PTPRR, RAP1GAP2, RASEF, RGS3, RNF144A, SAE1, SCARB1, SDCCAG8, SGCG, SHKBP1, SIPA1L1, SIPA1L2, SLC35F1, SLMAP, SMAD3, SMAD9, SMC2, SMG6, SNX2, SORL1, SOX5, SYT1, TBX20, TGFB2, TMEM44, TRAF1, TRIM59, TRIOBP, TSPAN6, TUT7, UBE2L3, UST, VGLL4, WNT4, ZBTB46, ZEB2, ZFPM1, ZFPM2

Column: 41588_2025_2397_MOESM4_ESM.xlsx-ST_9_-_Previous_AS_Loci-Loci_in_1mb_post_MTAG_AS
Genes (38): ACTR2, ALPL, ARHGEF26, CEP83, CHRNB4, CTAGE1, FERD3L, HMGA2, HORMAD2, IL6, KCNRG, LDLR, LIPC, LMO4, LPA, LPL, MECOM, MUC4, MYMK, MYRF, NAV1, PALMD, PDE3A, PRRX1, PSRC1, RNF144A, RPRML, SLC35F1, SLMAP, SMAD9, SMC2, STAG1, STARD9, TMEM170A, TMEM44, TPCN2, TRIOBP, ZEB2

Column: 41588_2025_2397_MOESM4_ESM.xlsx-ST_9_-_Previous_AS_Loci-Loci_in_1mb_pre_MTAG_AS
Genes (35): ACTR2, ALDH1A2, ALPL, ARHGEF26, CEP83, CHRNB4, CHST6, CTAGE1, DYM, FERD3L, FTO, HMGA2, HORMAD2, IL6, LDLR, LMO4, LPA, LPL, MECOM, MUC4, MYEOV, MYRF, NAV1, NKX2-5, PALMD, PDE3A, PRRX1, PSRC1, RNF144A, SLMAP, SMAD9, STARD9, TMEM44, TRIOBP, ZEB2

Column: 41588_2025_2397_MOESM4_ESM.xlsx-ST_9_-_Previous_AS_Loci-Gene
Genes (50): ACTR2, ADAMTS7, ALDH1A2, ALPL, ARHGEF26, ASCC2, BET1L, CARD10, CDAN1, CELSR2, CEP85L, CRADD, FADS1, FERD3L, FTO, GATA4, GOSR2, HCN1, HMGA2, HMGB1, IL6, LDLR, LMO4, LPA, LPL, MECOM, MUC4, MYEOV, MYH6, MYMK, MYRF, NAV1, NCK1, NKX2-5, NLRP6, PALMD, PDE3A, PDGFRA, PIDD1, PRRX1, PSRC1, RNF144A, SLMAP, SMAD9, SMC2, SSC4D, STARD9, TMEM170A, TMEM44, ZEB2

Column: 41588_2025_2397_MOESM4_ESM.xlsx-ST_12_-_GWAS_loci_post_MTAG-GeneName
Genes (191): ACTN2, ACTR2, ADCY4, AFAP1, ALPL, ANGPTL4, AOC1, APOE, ARHGAP24, ARHGEF17, ARHGEF26, AS3MT, ATP13A2, ATXN1, ATXN2, BAG3, BAHCC1, BET1L, CACNA1C, CACNB2, CCDC34, CCND2, CDAN1, CDC27, CDH11, CDK6, CDK8, CDKN1A, CELSR2, CEP120, CEP83, CFDP1, CHRNB4, CHST3, COPS8, CRADD, CTAGE1, CUBN, DSTYK, DYSF, EDEM3, ENPP3, ERC2, ERG, FAM171B, FARP2, FAT4, FBXL22, FER, FERD3L, FES, FGF23, FGGY, FN1, FTO, GATA4, GLI3, GLIS1, GOSR2, GPATCH2, GPC6, HAND2, HAO1, HIVEP1, HMGA2, HNF1A, HORMAD2, IL6, IL6R, ITCH, ITGAV, JAG1, JCAD, KALRN, KCNH2, KCNRG, KLF2, LDLR, LEF1, LIPC, LMO4, LNX1, LPA, LPL, LRRFIP2, MAD2L1, MAP2K4, MCHR1, MECOM, MEOX1, MET, MGST2, MLH1, MN1, MSL2, MSRB3, MTMR11, MTMR3, MUC4, MYEOV, MYMK, MYRF, NAV1, NBPF3, NDP, NMBR, NOL4L, NOTCH4, NSMCE2, OR5D13, PALMD, PC, PCSK9, PDE3A, PDGFRA, PGAP3, PHACTR1, PHF2, PIDD1, PIGU, PINX1, PKN2, PLAU, PLEKHA1, PLEKHM2, PODXL, PPP1CC, PPP1R3B, PPT2, PRDM16, PRKAR1B, PRMT6, PRRX1, PSRC1, PSTPIP1, PTK2, PTPRR, RAP1GAP2, RASEF, RBL2, RGS3, RIC8A, RNF144A, RPRML, SAE1, SCAPER, SCARB1, SDCCAG8, SGCG, SHKBP1, SIPA1L1, SIPA1L2, SIRT3, SLC22A3, SLC35F1, SLMAP, SMAD3, SMAD9, SMC2, SMG6, SNX2, SORL1, SOX5, SPDYE8, STAG1, STARD9, STEAP1B, SUFU, SURF6, SYT1, TBX20, TGFB2, TMEM170A, TMEM44, TPCN2, TRAF1, TRIM59, TRIOBP, TSPAN6, TUT7, UBE2L3, USP3, UST, VCAN, VGLL4, WNT4, XRCC4, ZBTB46, ZEB2, ZFPM1, ZFPM2
